Source: Rummagene, which extracts columns of genes from supplementary tables. Genes are given as human symbols even where the study used another organism, and not in the table's order.

Genes (2379): WDR26 RPS12 NUP160 ANXA1 GATAD2A MRTO4 RBBP5 PI4K2A SRP72 ACAP2 SNRNP70 YES1 TTF2 RPLP2 PSMC1 E2F6 SPTLC2 ORC5 MPDU1 HERC5 XRCC6 S100A7 SRRM1 UBTF PLRG1 PRPF38B RRS1 SUMO1 SF3A3 BLOC1S2 VPS33A FUBP3 AARS1 THAP11 LDLR SEC31A TPX2 ECH1 SPECC1L EIF4A2 NDUFS1 CORO1C NIP7 HNRNPF CENPV LRPPRC GPAT4 LIMA1 LGALS7 RRP8 SORD H2AX EFHD1 RIF1 EXOC6 PIK3C3 AP3B1 CKMT1A GET4 HLTF KCTD12 SNRPD2 TOE1 POLR3B EXOSC4 SDAD1 PRPS2 GNB4 FKBP4 MCM7 ATXN10 PWP1 RPL6 IMMT EIPR1 UNC45A SEC61A2 RCOR1 DDX46 SRP14 ODR4 XRN2 PHB2 SNAPIN SNAP29 ANXA5 UTP4 CUL4B NUP107 NT5C2 PSMD7 SEC23IP POP1 TRMT2A CAND1 AARS2 HSPA5 EIF4B TUFM DMAP1 PTBP2 KRI1 ATP6V1E1 ATP1B1 ATP6V1C1 SPATS2L TBL2 HDAC2 DSG2 USP7 ALDH1B1 COPB1 RNF40 DDX10 NOP2 UGDH MYH14 ASPH HELLS COXFA4 THEM6 FLOT2 TOR1A PPP2CA KPNA2 NDUFA8 ERH RPL28 LIG3 PPP6C RRAS2 YY1 RAD18 NDUFS7 RPS3 DHODH DDX52 ACSL3 SRSF2 PBK DDX17 RAP2B PSMD4 HNRNPH2 FANCI NUDT16L1 COQ8B AP1B1 TCOF1 AURKB ZNF281 KIF5B NSUN5 COLEC12 PHKG2 PIP4K2A AASDHPPT NPEPPS RPRD1A ECPAS PURA MFN2 BCLAF1 SLC16A1 SPINDOC SMARCD1 SDHA SERPINH1 CYB5B HSPBP1 LSG1 RPS27A HSD17B4 ATXN2L RUVBL1 LGALS3 XAB2 XPO5 TRAP1 EMC10 UFL1 EPHA2 EEF1E1 GNAI1 ANAPC2 ATAD1 NNT FBLL1 RNPS1 NOP16 RNF20 NASP ALDH3A2 CHCHD3 TM9SF2 ELAVL1 ATP2B4 PPIH CDK5RAP3 PAK1IP1 CPSF2 ACSL1 PTCD3 DDX49 DYNC2LI1 TAF2 DDX31 HAUS8 WDR6 SMAP2 VPS16 ASS1 ACADM SNRPF MTX1 ITGB1 GRAMD1A PRPF4 NUDT21 MKI67 MKRN2 PDCD6IP E2F7 RAB6A FBXW11 TMED1 DNAJB6 PTDSS2 DLD LSS CPSF6 HP1BP3 AAMP HSPB1 SUPT16H SF3A2 RPS23 PPP2R1A MYO5A PRDX4 ACTC1 TRIM28 ANKLE2 TPD52L2 PKM PRP4K SLC29A1 ELP3 GAR1 NDUFS2 HSD17B12 YWHAE SRSF4 RPL10A DHCR7 HAUS6 CLIC1 TPI1 PMPCB UBE2N SNRPD1 PRMT1 DCTN2 RPL9 ANKRD28 DPYSL3 SPTY2D1 SLAIN2 PRPF31 IFT81 PCBP2 PTGFRN HADHB ZBTB2 RBM42 NDUFA10 HAUS3 G3BP1 BNIP1 MRPS30 CBX3 DNAAF5 CKAP4 LONRF2 FASTKD4 CIAO1 TBP SVIL SIGMAR1 PPP1R12A SLC7A2 BMS1 APRT MBLAC2 LBR RPL14 LRRC59 GALK1 PLIN3 GOLT1B PRKCI VPS51 SLC33A1 DPM1 DDX56 TMTC3 ACTR10 MRPL4 CYB5A RPL26L1 MTCH1 RHOT1 TRIP6 RPS24 TMOD2 TRA2A RPL11 DDX20 MAP1S PSAP ACADSB XPO6 XRCC1 UBL4A CPVL EPS15 LNPEP ZYX NAPG PA2G4 ATP5F1A LMO7 IARS1 EXOC3 AIP MCCC1 MAGED2 GSTO1 COG6 GMDS PPIB RIOK1 SRSF1 TM9SF4 FHL1 LPGAT1 LUC7L2 TARDBP COPA HNRNPAB ADAM10 GNAI3 WAPL ARG1 BSG PPP4R3A VPS35 DHX36 ZCCHC3 CTR9 SOAT1 RFT1 AFG2A APEX1 CAP2 RAB1B MRPL24 MSH3 SFPQ DIS3 POLD1 RAB11FIP1 SIN3A CTPS1 TMX4 YWHAQ GFPT1 ARPC1A ATP6V0A1 TSG101 MED17 AGPAT3 PRDX6 RPL30 EIF2S2 PRMT5 CNOT7 POF1B ZC3H18 NCAPG CYB5R3 PSMC2 SNRPG LAS1L EMC8 YWHAB EXOC5 RPS9 PDCD2 ARL15 TRMT1L DEGS1 FNDC3A ABCB1 NBN PRPS1 SLC25A17 TP53 RBM25 TUBA1A TOR1AIP2 ATP6V0D1 CPD SURF6 PFKFB2 NSDHL ACAT1 NSF HNRNPH3 FANCD2 MRPL37 ARCN1 PRKACA PDE12 AAR2 EPB41 CNOT11 LUC7L COG3 COPE EXOSC2 TMED9 RPS21 GNA11 SKIC3 GTPBP1 RPL3 PSMD1 RAB3GAP2 HM13 GNB2 SEC62 MAZ SGPL1 RRP9 SSR1 PTBP3 UBAP2 URB2 RPN2 SF3A1 WDR77 CLUH ABHD17B WDR43 SREK1 PSMB5 RTCB BZW2 BRI3BP PRKAR1A EIF3M BAIAP2L1 MGST1 GTF3C4 SHTN1 NCOR1 LRRC41 COX11 PSMD2 MCM6 DDX27 IMPDH2 SPTAN1 SUGP2 SNRPA1 TAB3 NELFA PPOX BZW1 TOP2B HMOX2 CLINT1 KARS1 PLSCR1 SEC24A CALML5 PRKDC DPYSL2 TM9SF3 CLPTM1L SF3B4 MAP3K20 TUBB8 VPS26A H2AZ2 CSNK2B INTS10 RPL17 HSD17B7 NOL11 RMND5A DDX5 ASH2L PDCD2L HNRNPUL2 GIT1 CDC16 TMEM259 DNAJB1 ECE1 F11R INTS13 U2AF1 G6PD S100A16 SHMT2 POLDIP3 PARP2 CTSD DNAJB12 MRPL1 GEMIN7 LARS1 DCAKD RPL35 PEPD ZW10 NXF1 POLR2C GLS PAF1 CCDC47 YIF1A LGALS8 TBCD SEH1L FXR2 FTO FAM114A2 TMEM33 PPP2R5A SLC39A14 WDR41 GOLM1 LARP4B PDLIM5 AIMP2 PCBP1 VAMP3 ZNF146 SNTB2 DAZAP1 IPO8 CLK3 GNAI2 RAB3D ATP6V0A2 FAM3C PSMA3 CTNNB1 EXD2 MOCS3 NDUFA9 MYO1C DDB1 NOB1 ATP5PD HMG20A PTBP1 TUBAL3 NACA NONO DSC1 CHLSN CLASRP NUP88 TBL1XR1 STRBP CSTF2T SAP130 TRIM4 TMEM161A YWHAG ACTN1 DYNLL1 RPL24 TMT1A HPRT1 GPATCH1 EXOSC8 NRDC RPS20 SLC1A5 MRPS18B HNRNPA1 LCP1 DHX16 NUP62 DLST PON2 PPAT PRDX1 UTP18 PCMT1 CCT4 ELOB NAT10 MAP4 PCGF6 HMGB1 CEPT1 RAB21 XPO7 COPG1 PPP1R10 KPNA3 PGD GEMIN4 PSMC5 LMF2 NTPCR SEC24B RBM12 IGF2BP3 PGRMC1 ACTR2 CRNKL1 FAF2 ATAD3A ILF2 FSCN1 PANK4 RAB5A PRPSAP2 HSPH1 SLC4A1AP BLVRA SKA1 CACYBP APMAP TRAF4 ZMYM2 CALU NOC2L ADGRL2 ZNF326 DCTN1 IVNS1ABP CCAR2 UTP15 NOP9 MATR3 TRIP13 SND1 DDX6 LPCAT1 RPL36A RPL27A ZCCHC8 CAT LAMP2 RFC3 PAXIP1 MRPL3 VPS45 SFXN1 PRPF19 CCT5 SNX27 EZR KPNB1 EXOC4 MAP2K2 CPSF3 PCYOX1L PRPF8 DHDDS ABCB7 PSMA4 IMP4 PABPN1 HEATR3 ATP6AP1 DNAJC11 TFRC CACTIN PICALM RBM34 ZBTB39 SERBP1 PLS3 TSR1 PITPNB ATP2B1 GLG1 TGM3 RIOX1 MRPS9 MRS2 ATP5F1D ZG16B C2CD5 PNP UBA1 INTS6 BYSL MLF2 RNMT KPNA6 PRKCA AP3M1 CLP1 USO1 RACGAP1 RAB34 MRPL15 WDFY1 CLPTM1 RPS15A MAVS PSMD10 GLMN SPTLC1 AP1G1 KIAA2013 TMOD3 PDHB AKT2 PTDSS1 TOR1AIP1 RPS7 ARGLU1 EEF1A1 HEATR1 EBP SLC35F2 ELOVL5 DNAJC9 TIMM23 ZC3HAV1 RECQL RALA MLEC MCM5 PDIA3 RAB8A CCDC51 SCFD2 ESYT2 ABCC1 JAM3 PFN2 MAGT1 MFAP1 RBM8A RER1 MRPL19 CKAP2 RPS26 KNOP1 STUB1 NCDN CTNND1 NUP155 PSMA6 ADSL PSMD8 LMAN1 ZRANB2 POMGNT2 FIBP C9orf78 PGM2 LYN PCNA TAB1 CDKN2A INTS12 VCP STK38L DYM PHF14 CHAF1B GPATCH4 CDS2 NCBP1 DERA PPP2R5E GTF3C2 IPO4 MCCC2 TUBB4B ELOA FAM120A VDAC2 PIGS WDR75 HDAC1 ARHGEF10 RFX1 PRKCSH MTMR14 SLC7A5 ATP6V1H RANGAP1 MTREX ENAH TSN MCM4 EIF4G2 EIF3F ESF1 TRAM1 EDF1 SSB GTF3C3 MAK16 REPS1 ECHS1 THOC2 RAB11B TCERG1 SLC1A3 RPP30 SRPRB TWF1 DHX40 RCL1 CDC37 RINT1 HSPA4L SEC61A1 PLOD1 WIZ NTHL1 PRKAR1B AGO1 EIF3I UQCRC1 MED27 EXOSC9 PRKAG1 GID8 NCLN VANGL1 SLC25A3 PHF10 TMCO1 CDC27 TUBB6 WDR82 VRK1 IDH2 H1-0 HNRNPA0 RPS4X DPAGT1 STIP1 U2AF2 ETF1 HDLBP NSUN2 PSMD13 MRPL47 CD2AP DNAJA2 CLTC SPNS1 CCT2 ORC3 BLMH HBS1L DOLPP1 EIF2B4 MYH9 LTN1 PRPF6 EIF5B TRIM32 NOP56 RPS6 ALG8 ATP6V1B2 RPL32 SUPT6H RPS3A HAL NCSTN SMC2 RPS5 CALR PGM2L1 GOLGA3 SNRPE FADS1 RFC4 TRMT10C ARPC4-TTLL3 NOL10 IQGAP2 FDFT1 AIFM1 ALG5 NCKAP1 ALOX12B RRP12 CLCC1 PRKRA NEXN JUP ASCC2 MRPL28 TSLIG3A WASF2 PUF60 KPNA1 VPS18 FLNA GXYLT1 ERLIN1 VPS52 UCHL5 RPL34 KDELR1 EPCAM GTF3C5 RBM17 DCD EDC4 TAPBP CCT8 VDAC3 VAPB NOL12 H1-10 RAB2A PSIP1 SMC3 H3C1 GSPT1 CNNM4 WDR83 ATP5PO COPS5 DNAJB11 CDK9 RPF1 SLC3A2 NSRP1 PSMF1 CXADR SAP18 MRPS31 H3-3B MAP1B HNRNPC ERLIN2 SAMHD1 PIGU RAP1A PSMA1 IPO5 ABI2 OSBPL11 RAP1B RPL13A CAMSAP3 SINHCAF KLC1 UMPS TXNDC5 GNL3L CAP1 ATP6AP2 GNA13 RBMX GNB1 CSNK2A1 BUB3 SRP54 CNDP2 ZNF771 CLPB ABCB10 CLN6 SLC12A7 FXR1 MRPS27 PEF1 HEXB EIF3D BAG2 RPS10 CNOT10 SLC25A4 IK RNF2 ZCCHC17 SF3B1 FARP1 TMEM214 ECD TAF15 RFC2 COG8 CKAP5 TRIM25 PRDX2 SMARCC2 HSPA6 CSK PPP6R3 ARFGAP1 NUP50 LARP1 STX7 ARHGEF2 ABI1 NAPA RDH10 STRAP ZNF622 MCAT CDK7 HNRNPU VPS50 ACLY VAPA COMT PARP1 GART SKIC8 DDX1 ZNF629 USP10 CDC42 STRN BTBD1 CYP20A1 NOC3L XRCC5 MMS19 TFIP11 P4HA1 DHX30 SSRP1 CPSF1 SPIN2B SF3B6 NELFB TGM1 USP33 FTSJ3 ST6GALNAC1 PACC1 SMPDL3B PUM1 TIMMDC1 KHDRBS1 NOLC1 HACD2 AGL SRSF12 YBX3 KBTBD6 NHP2 MEN1 ABCF1 PABPC4 DHX38 ZNG1B TRA2B PAK4 GDPD1 EEF1G COPZ1 TAB2 REXO4 SLC12A4 PFKL NPM3 IDH3A HLA-A GANAB HSPA14 MTX2 RRBP1 LDHB QPCT TKT HAX1 TUBA1C CDC45 SNAP23 ATP5PB NMNAT1 MYL6 RAB4A PTGES3 PFN1 EXOC1 DIAPH1 AKAP1 CAPNS1 PQBP1 GPS1 KIF2A SEC13 DNAJC10 EIF3L SETD7 ESRRA DDX21 AKAP8 ZNF579 KDM1A GAK ALDH2 DSG1 CAPZA2 EPB41L2 JMY CANX SMN1 HSPA8 OCLN PIGO SLTM KIF11 LONP2 PHB1 SMARCA5 SGK3 RBMXL1 SMC1A EIF2AK2 SEC11A ICMT TMED4 EFTUD2 ALG13 DDX51 HACD3 TAMM41 GEMIN6 HSPA13 ZFR PSMD3 NOL9 SACM1L MRPL45 PFKFB3 SYAP1 CIRBP KIF5C NOMO2 MED23 TOMM70 ATL1 GSR MRPL21 CYP51A1 PHAX MSH6 CHP1 RPL12 EMD RAB7A OSBPL9 EPHA7 SAFB2 SCFD1 PSMA7 NDUFS3 ISG20L2 RPL19 PARK7 CYP4X1 MDH2 PRH1 CWC27 MCM3 PGRMC2 RBM26 RBM10 POLR2H ISYNA1 XPO1 GRWD1 ARPC2 ZNF512 DCAF1 ERMP1 EXOC7 MACROH2A1 LGALS3BP EPHX1 PPIA SFXN4 PIP DDOST IFT74 NOL6 HSPA9 TARBP1 THOC3 ANAPC10 DBN1 LMNB2 TUBA1B RAB23 AKAP10 AGPS TIMM29 PHGDH KIF23 RBM14 HLA-C STT3A RPAP3 HNRNPM SUPT4H1 DDX47 EMC2 EIF3G WDR36 P4HB EIF5A CPNE1 BAX COMMD8 TPP2 NARS1 EXOSC6 COX15 PREB NUCLEOLIN STK26 LRRC8E RNASEH2A ASAH1 SRSF5 REEP5 CDSN SCIN RPS6KA3 UQCRFS1 ZNF598 NDUFA12 YIF1B WASHC2C LIN7C TAP2 SART3 SEC22B TOP2A NCAPH2 YWHAH EIF2S1 PYGL ERGIC2 YTHDF2 COPS2 NCBP3 RPL36 RPL27 HSD17B10 CYC1 RBM12B RAB5B RPL35A SSBP1 CHERP RDH14 RBM4 AGK CFL1 MRPL39 STK38 PNMA2 LSM12 MBD3 DHX29 GALNT2 HOOK1 ARF1 DCP1A OSBP ACTN4 CS GEMIN8 CHAMP1 PGAM5 TUBG1 PKP1 HSP90AA1 MOB2 TMEM43 ARL1 TOP1 IPO7 SH3GLB1 MOGS SF1 ZNF711 DNM1L YME1L1 GOLIM4 YKT6 NOP14 FADS2 AZGP1 SMU1 AIMP1 MTA1 TUBGCP2 CUL4A BAZ1B DLAT YWHAZ MOSPD2 SPART NCOA5 LMAN2 TIMELESS HNRNPUL1 TMPO EWSR1 TXN PPAN-P2RY11 CNOT3 AHCY AK2 POLA2 OCIAD1 ATP2A2 NKRF CADM1 WRNIP1 PSME2 H1-2 TBL3 SH3GLB2 INTS4 CD2BP2 CNOT1 LSR PSME3 RPL22 THOC5 USP14 TNPO3 RFC5 EIF3J SLC4A7 PUM3 CPNE3 TFDP1 COG5 ITM2B DHCR24 PLK1 RO60 GGCX PMPCA USP11 TUBGCP3 TRIM21 THOC6 GIGYF2 ANXA6 HNRNPR PRPF3 PPP2R5C DSP PFKP H2BC26 SLC35E1 NOP53 CASK CPSF4 CALD1 PDS5A FAR1 DCAF7 PRDX3 PDCD6 PWP2 SNRPN SLC25A5 GSTM3 TIMM44 POLR2B LAMP1 RSL1D1 SKIC2 THRAP3 EIF6 CSTF2 RBFOX2 PIP5K1A CNOT9 LARP4 MYO1D CAPZA1 GPKOW DHX15 CERS2 TRAPPC3 PDK1 RAVER1 TAF4 PDCD11 GPC4 MRPL23 CCDC124 CBR1 MAP3K7 COX5A RPA1 BOP1 PRMT3 FIP1L1 COPS4 RPL13 EEF2 UGGT1 NPC1 RAI14 DEK UQCRC2 EPRS1 RBM5 PPP2R2A ARL6IP5 TFCP2 HIGD1A MAGOH PSMB6 IMPDH1 BCS1L PRDM10 TMX1 DDX23 RPL23A HACL2 RAB1A RRP15 ZMYND8 COPG2 RPL4 ACAD9 XXYLT1 CAPZB TMX2 ERBIN COIL PSMD12 PTPN11 UTP23 PIGK CSNK1A1 SLC44A1 HSDL1 PPP2R5D ERP44 ZC3H11A SNRPB2 MTCH2 DNAJC7 CRKL RBM15 NAA10 BRIX1 IQGAP1 SMARCC1 COMTD1 SNRPD3 CAPRIN1 SUPT5H SOD1 DDX3X SYF2 SLC30A7 RTN4 EXOSC7 ERCC3 BPNT2 TMED5 NME1-NME2 ABHD12 LPCAT3 CUL1 CKB CCDC137 GFM1 TOMM40 ATP6V1A S100A14 PGM3 MTA3 C1orf35 NOP58 EMC3 KRR1 CLK2 AATF RCN2 VWA8 MAT2A DYNC1H1 S100A8 ANXA7 LETM1 RPL8 SRPRA RPL26 TENT4B PPP1CB SLC38A2 FKBP8 PSMC3 NT5C3A CAPN1 HNRNPH1 NCAPG2 DDX54 RPLP0 LTV1 YBX1 RELA MCTS1 GGCT MRGBP RBM27 HAUS4 CPA4 UCHL1 USP22 CCT7 NCCRP1 GTPBP4 SLC27A2 PPIL4 STT3B POP4 TUBB3 FASN LYAR GPD2 RDH13 RPN1 RPLP1 VAMP7 DRG1 CDKAL1 SPCS2 TOX4 H3C15 MBD2 FECH RPS2 SNRNP200 MEAF6 MOV10 DDX50 ALDH18A1 SRSF7 DDX39B RRP1B ATP5F1C RANBP3 MRPS35 MORF4L1 ADNP LDHA AURKA AP3D1 FMR1 TXNL1 EIF4A1 FKBP11 DDRGK1 SYMPK CCNK PSMB3 DNAJC5 PITHD1 COPS6 NOC4L AP5Z1 CTCF RPL37A ABCD3 RCC2 RDH11 SULT1A1 WDR18 MED14 EIF4E2 HSDL2 BRD7 ESYT1 NDUFB7 ATP1A1 DHRS7 TSPYL1 SLC35F1 RPS15 LRRC8A CARM1 A2ML1 ANAPC5 CDK11B CCT3 ACTB SNU13 MED4 PSMC4 ATP5F1B ACIN1 UTP3 STAG2 EIF3K AAAS RPL7L1 CNN3 GLUD1 PRPSAP1 SNX2 EIF2S3 PPP4C IKBIP SRSF10 MSH2 CDK1 ACTR1A TAF6L SLC12A2 EMC1 ELMOD2 WDR11 FLII GTF2H4 FLOT1 CISD2 SLC19A1 BAZ1A GDI2 STX5 HS2ST1 EIF4E MYBBP1A SDHB CSNK2A2 TUBB4A ANAPC1 LARP7 VMP1 TMED7 CDC23 CYB5R1 GTF2I KPLCE CAMLG RRM1 DNAJC16 RFC1 SCAMP1 AP2B1 SLC2A1 RNPEP AP2A2 POR EIF4ENIF1 TNPO1 UBA2 PSPC1 SCAMP2 MYCBP GPHRB NKAP GNAS PRKAR2A SELENON TEX10 RPS16 GNAQ SF3B3 STAU1 PSMC6 NAA15 RTRAF PIGT EEF1B2 SNRPA SRSF9 HDGFL2 ACADVL STK3 RAD50 ANXA11 MFF ZC3H14 TTC17 EXOC8 HNRNPL SPINT2 AFG3L2 PRC1 RPS17 NCAPD2 CSRP2 NFS1 ACTG1 LONP1 SF3B2 SCYL2 LSM14A PSMD6 GPHN L2HGDH VPS26B PPM1G FASTKD5 VIM PAXBP1 C1QBP NFXL1 RAB5C RPS8 PFAS PBRM1 RPL21 RPS13 GNL2 GRB2 MYO1B HNRNPA3 TUBGCP4 ADARB1 RIMOC1 GATAD2B PSMD11 SLC27A4 H4C1 CD276 RETSAT PRPF40A EEF1A2 FBL RPP40 SENP3 CDK4 UHRF1 RPS27 SUZ12 VPS29 SCARB2 LEMD2 ELP2 HK1 ALDOA DDX18 MRPS22 MRPS34 UBE2M SPIN4 CERS6 PPP1CC PDXDC1 NAA25 NDUFV1 RNGTT VDAC1 CCT6A GPI EIF3E SNX6 IDH3B STX18 XPOT STX3 ILF3 HSPA1B ADAR AKR7A2 QSOX2 TARS1 RPL5 CHD1 ZBTB24 HMGCS1 SLC25A15 RPS25 CYFIP1 SAFB GNPAT CCNB1 MYL12B IPO11 SORT1 ACSL4 SARM1 MYEF2 ARPC3 CCDC86 BCAS2 PFKM SBSN MRPS25 SNRNP40 SNW1 ANAPC4 WDR3 SET MYH10 RBM6 PHF6 RAB10 COPB2 RAB39A RAB35 VTI1B USP5 CSTB SRSF11 EIF2B5 DHRS7B LCLAT1 PPIE USP39 PEX11B ALCAM DLG1 KCMF1 RPTOR STX8 TMEM205 ITCH TPM3 CTBP2 DNAJC1 TUBB TRIP4 POLR2E EIF3C RPL31 TMEM97 MAT2B SEC63 RPL10 MAEA EEF1D FARSA NPM1 TCF25 KAT7 CHORDC1 CPSF7 RPL7A PAICS EPB41L5 PPM1B PPP1CA CUL3 RRP1 GNL3 LUC7L3 SEC23B COG7 RPL15 TYMS PDS5B DDX24 TIMM50 EXOSC3 FAU CTTN STX12 CDIPT DDX41 RBM7 SYPL1 WARS1 SPCS3 ASPRV1 UBE4A PKP2 PSMG1 HNRNPDL PPA1 OLA1 HRAS STXBP2 CSTF1 LRRC40 COX4I1 AMFR OGT PABPC1 MAP7 SCCPDH RANBP10 HAT1 AP1M1 RBBP7 NSA2 LSM11 TBC1D10B MYO6 ARL8B PVR SKP1 SMARCA4 TMA16 H3-7 EIF3A AP2M1 DNAJA1 GEMIN2 SLFN11 AHSA1 INTS7 LENG8 SRPK1 WDR5 RAB3GAP1 DARS1 ASCC1 DYNC1LI2 RNH1 IRAK1 MON2 VPS35L RPS14 CASP14 ROCK1 GK2 CBX5 SQSTM1 STXBP3 ENPP4 IRS4 CLPX VPS33B DDX42 IRF2BP2 ENO1 LRRC1 RING1 PIK3C2A THOC1 SLC25A6 NME1 ELMO2 NUP85 GLYR1 EPM2AIP1 NOM1 ARPC1B SPATS2 ADPGK CNOT8 TSNAX CEP170 MRPL9 ANXA2 CFL2 TMEM38B NT5DC2 SLC25A11 RAN PCYT1A COPS3 IPO9 NMD3 ATP11C PSMD14 NEDD4L RHOA DHX35 CWC22 ARMC8 ATAD3B IGF2BP2 VARS1 HK2 TBCB LMNA MKLN1 USP15 WDR1 PCYOX1 SPIN1 ASNS SNIP1 DYNC1I2 ACOT7 PRKAA1 MRPL38 SMARCB1 RPS28 MRPS26 OTUD4 SNX9 ANAPC7 ALG3 PSAT1 LEO1 POLR1C H2BC15 BTN2A1 SSR3 CHTOP CSDE1 ZC3HC1 GPATCH11 NUP54 SYNGR2 FABP5 ADSS2 NUBP2 SCO2 NDUFS8 MED24 ZNF207 ITGA2 DNMT1 DIMT1 ERGIC3 RP2 PRPF38A EIF4G1 RPL38 WDR12 HSPA4 ME2 CLNS1A LTF EIF2B3 HCFC1 CLCN3 JAK1 DHRS1 PHC2 PELP1 MRPL44 NCAPH SDF4 GGH MRE11 SDCBP SMARCA1 ANKRD52 PDIA6 SRSF3 OPA1 OAT GSDMA AQR DDX55 UFSP2 NUFIP2 SCAF4 TECR BCAP31 PRKAR2B LRRC8C WTAP EMC7 ELP1 SLC25A1 API5 EIF4A3 CAPN2 UTP14A RRP7A KPRP SMCHD1 CNNM3 ERGIC1 TMX3 HNRNPA2B1 ADD1 KIN NUP188 PGK1 CLASP2 PTOV1 ACTR3 PSMA2 CNP AUP1 DENR NUP93 MED6 MMGT1 ARFGEF2 KRT18 PLD3 APOBEC3C UCK2 TRIM33 PYGB TARS2 S100A9 IGF2BP1 AP2A1 TMED10 CDCA7L EDC3 ACOT9 PNN TMED2 TUBB2B CTBP1 RPS18 FAM91A1 GAPDH RPSA BCCIP RMP64 RPF2 FYN NAP1L1 CAV1 VIRMA RPL23 GET3 EHMT1 SRRM2 MRPS2 SAMM50 CDKN2AIP DSC3 TOMM20 CDK5 RAB14 GORASP2 HSP90AB1 UGGT2 MTDH RAB12 DNAJA3 EIF3B RHOT2 ARID2 RPS19 DHX37 RARS1 PLXNB2 TCF12 SART1 PNO1 RMDN3 DAD1 TCP1 EIF3H SMARCE1 MRPS7 ATP6V1D MBNL1 PPP1R9B PRIM2 PSMB1 SRPK2 HSP90B1 SNRPC NDUFA13 TELO2 CABLES1 ABCC4 STOML2 CSE1L STIM1 TTN ZMPSTE24 PPHLN1 GOT2 CUL2 PES1 ABCF2 CDC73 DYNC1LI1 ALYREF CDC5L MRM3 CCAR1 COQ8A NUP210 TNPO2 BAG6 EXOC2 AGO2 NPLOC4 NCAPD3 PTK7 USP36 PTPN1 MARCHF5 RPL18 SEC23A NGDN ACBD3 RAB18 NLE1 KLHL15 DCTN4 MCM2 COG2 LYZ GMPS CSNK1E APOO H2AC20 DNM2 STAT3 SEC24C NIFK TBC1D15 CD81 DKC1 YTHDC2 RCC1 EBNA1BP2 LPCAT2 RPL18A RPS11 MTA2 TRIM27 PTRH2 CSNK1G3 CMAS PSMB2 MOXD1 SYNCRIP DPY19L3 SCAMP3 CALM2 CSTF3 CEBPZ RPL7 DHX57 ATG4B MSI1 SMC4 PPM1A ARID3B KTN1 SLC25A13 CLCN7 RALGAPB MT-CO2 GBA1 KPNA4 CEP120 EED CBX1 DAP3 UBAC2 ELAC2 HSD17B11 AKAP8L POLR3A MTHFD1L HADH LMNB1 ALDH16A1 RANBP9 KHSRP DHX9 FUS MRPS23 MAPK1 CFAP20 PSMA5 TRIM26 SRSF6 PGAM1 ANKFY1 RTN3 HSPD1 SLC12A9 CMBL NUMA1 SPIN3 CDK2 CTNNA1 RBBP4 NEDD8 UBXN4 PCID2 L3MBTL2 STRN4 SERPINB12 ACAA2 ATP1B3 NDC1 SRRT GNAO1 G3BP2 ABCE1 RAC1 CBX4 MTHFD1 SEL1L HADHA ATP13A1 GPAA1 COX5B ACTL6A RBM28 ALG1 NAMPT LMAN2L STAU2 RAD51C RPL29 SUGP1 EMG1 INTS14 SAE1 NUP133 SSR4 GEMIN5 SAP30BP SGF29 OXCT1 NDUFB10 EI24 M6PR PDCD4 U2SURP TJP2 SERPINB3 ATXN2 GLRX3 ALDOC RAD21 NUP58 DHX33 RBM39 NR2F2 AFDN PAWR SMARCD2 EXOSC10 FARSB NUDC PDZD8 CSTA EXOSC5 TOMM22 RALY UPF1 OSBPL8 SATB2 YTHDC1 SRP68 MCU HNRNPD TLK2 SLU7 UBAP2L SURF4 CDH2 TOR3A GK PARN HNRNPK RUVBL2 WDR33 NOL7 RACK1 TTC1 CAMK2D PTPN9
Column: 41467_2022_28754_MOESM5_ESM.xlsx-Supplementary_Table_3-Unnamed_1
Caption: To identify possible additional spliceosomal protein interactors of C9ORF78, we generated Flp-In™ T-REx™ **2**  Supplementary Data 2

Genes (315): PRPSAP2 SUGP2 CNTRL RUNX1 UIMC1 IL17RC RALGAPA1 MAP3K3 R3HDM1 KIAA1958 SEC14L2 ZNF691 WDPCP ZBTB49 USP8 ATRIP TARBP2 NUMA1 SNAP91 KMT5A DLG1 TRAPPC13 NGLY1 WDR6 IFTAP CEP152 BUD23 SPSB4 BAZ1A ADA MAPK15 SLC2A11 ODAD2 FSD1L PHACTR4 GPM6A APH1A IL17RB MIGA1 PPIA UBQLN1 PRKAG2 AKT1 EBF3 WDR83 C9orf85 CSGALNACT2 MTF2 NCOR1 TRIM26 REXO5 GGA1 DAP3 PALS1 DRC4 DGLUCY AZIN2 ATRX SUOX CARMIL2 GLB1L ZNF17 RPS9 CPEB1 LRIG2 CGN CYTH1 ATOSA THAP6 FZD3 PACSIN3 TRIM68 CUEDC1 GINS1 KANSL2 ANK2 HDAC10 CHD9 DENND5A LRCH2 TPRKB SEC11A MARK1 FUZ ARHGAP44 RPS24 ARHGAP12 GK SPOP GPSM2 ZNF529 PLD3 NVL NDUFA3 SUZ12 FBXO33 FUBP1 CDK4 PARP11 CNOT1 NASP DLST UAP1 ZNF708 HID1 CARS2 ASCC1 PPCDC PARD3 CAND2 C19orf12 XPO6 LPGAT1 VLDLR LTBP4 SLIT2 TRAPPC9 EFCAB14 EFNA5 HMBOX1 SERGEF CSAD CGGBP1 MEIS2 DET1 MCM4 TBC1D32 PC MYCBP2 ANP32B DENND1A GARRE1 NBPF15 RUNDC3B CHD8 CCDC142 G3BP2 SLC26A6 HEG1 STRN3 PGAP1 EME1 IFT140 ANKRD36 RAPGEF2 EVI5 PHF3 C4orf33 LRRC23 MEF2C ARID4B KLHDC4 TTC3 ZNF420 SUN1 VCAN ADGRB2 FLNC AUH TM2D1 ALPK1 TP53INP1 FOXP1 ATG16L1 NAPRT GNPDA2 MIOS FER CNEP1R1 UAP1L1 PLAGL1 C6orf136 APH1B PXK S100A13 ZBTB8A GTF2H2C CCNT2 LRCH4 CEP44 FIP1L1 CDK19 KIZ ST3GAL6 CHCHD6 MEGF11 TANC2 HDAC7 SZT2 TXNL1 CFAP20DC PPP3CC FNIP1 TARBP1 ATF7IP EPB41 FCSK ARF4 MRPL55 PTBP2 MSH5 PNKP GANC ITGB3BP ADAM22 CEP290 ATP9B UBAP2 SLC16A14 ZC3H11A EMSY RMP64 ERO1B GPCPD1 MCM9 NUP214 OSBPL6 STRADA CEP57L1 BTBD7 RHBDD1 ATG9A MAP4K3 DDR1 SLC47A1 TBL1X PPIE ZNF782 COL4A5 ZNF584 TTLL3 PRSS16 RCOR3 MAX DDHD1 KCNT2 ABHD11 SF1 TPD52L2 MTX2 SRRM3 SREK1 FKTN WDR20 RBM15 EDC3 ZNF559-ZNF177 ZNF2 CLASP1 SLC29A3 SLC25A14 TENM3 SPG7 CFAP44 GTPBP10 MAPKAP1 JMJD1C ZNF248 TRO DBF4B CCP110 RANBP17 AGFG2 ARHGEF39 SNX16 NEDD8 SYDE2 ADGRE5 CCNL2 MAPK8IP3 HELZ NUP62 CYBC1 ADPGK SNX5 TASOR2 CEP83 TDP1 HESX1 PPM1K SCAI CNOT9 UBXN2B ITGAV RPS6KL1 NAA16 GATD1 ALDOA IRF3 TBC1D14 RABGEF1 C20orf96 CDKL2 IFT122 OGA MAP4K4 ZNF530 GIGYF2 PRIM2 PLPP4 REPIN1 SH3YL1 ARHGEF40 FAM135A ZNF383 SPAST PRKAA2 FIGNL1 IFI27L1 AASS SYNGR3 RAB34 NAP1L1 FXYD6 TBX19
Column: 41467_2022_28754_MOESM4_ESM.xlsx-SE-geneSymbol
Caption: followed by mutually exclusive exons and alternative 3′-ss usage (Fig. 4b and Supplementary Data **1**)  Supplementary Data 1

Genes (110): SENP2 NAP1L1 OGDH FCHO2 HOOK3 TOGARAM1 DSTYK CD109 NPHP4 APTX AMMECR1L ATP7A PPFIA3 TTC3 SPOP IDH3B FGFR3 HERC4 KIAA1191 HNRNPM ATP9B AP1G2 ADGRB2 LRRC49 RPS6KC1 TMEM117 SUN1 TICRR TTBK2 ANK2 TMEM131L SLC9D1 YIPF3 PJVK NR2C1 FOCAD DNAAF9 SRSF5 SPG7 RALGPS1 COP1 DYNC2LI1 EXOC6B MTCH2 FGGY MFF WNT10B ZNF638 ARHGEF40 LGALS3BP CDC14A MRPL48 CAST POLK DHX35 C9orf85 WBP4 PARPBP COQ8B SLC16A4 SETD4 PCNX1 PPP6R3 DMKN CZIB SPATA17 RFX3 ZNF420 MMS19 DPP8 ARID4B UBAP2 SPG11 DIP2A NASP ZNF562 ABI2 REEP3 KYAT1 RIBC2 SLC26A6 KDM4C LRP8 UROD HROB RSRC2 VILL DSN1 IL17RB GPSM2 SLC25A19 GPRASP2 KCNQ5 TUBGCP5 PLEKHB2 FANCG GSPT1 TOMM40L ALMS1 ULK2 PIGK ARMH3 AASS SNX16 SPAG1 PRPSAP2 LCORL MVK PPOX ACBD4
Column: 41467_2022_28754_MOESM4_ESM.xlsx-MXE-geneSymbol
Caption: followed by mutually exclusive exons and alternative 3′-ss usage (Fig. 4b and Supplementary Data **1**)  Supplementary Data 1

Genes (22): TTC8 TRIM6 GALE FBXW5 TLE2 PAQR6 BRSK1 BTAF1 RNF123 PGM3 ARHGEF40 ZSCAN26 TTC31 PRPSAP2 MTERF4 TMEM266 KAT6B GOLGB1 AOC2 CYREN MUTYH CLCN5
Column: 41467_2022_28754_MOESM4_ESM.xlsx-A5SS-geneSymbol
Caption: followed by mutually exclusive exons and alternative 3′-ss usage (Fig. 4b and Supplementary Data **1**)  Supplementary Data 1

Genes (101): HAUS8 DYNC2LI1 PAM ZC3H13 NCOR2 CLUH MRE11 PSRC1 ZNF286A GPANK1 MOV10 NR1H3 SREK1 NPRL2 DPP3 FMR1 HLTF GGT1 NLRX1 FOXP1 PKD1 TUBGCP5 CHURC1 NAPRT ARID1A PABPC1L TDRD3 CHD9 SNX5 TUT4 GUCY1A1 FGFR3 ZNF143 EPN1 NR6A1 NAB1 ZNF18 SHKBP1 CAP1 SNX14 PLEKHB2 CEP76 CNIH4 SRGAP2C ADPGK PKP4 CLCN2 FOXM1 BAHD1 TARBP2 HMGN1 TCF3 CCNL2 CCDC18 GSPT1 MIGA1 REPS1 OGFOD2 CIC R3HDM1 WWC1 DAZAP1 ARFGAP2 MTG1 OGFRL1 DNAAF3 SRGAP2B ASAH2B NAT9 DDX3X TMEM131L PHF21A MMS19 NUSAP1 BRD7 KAT14 WDR11 KCTD10 UBXN11 SLC29A1 WNK1 ANKRD17 SHC1 AP1G2 SMARCA4 ALKBH8 DRG2 NMB ORC3 ARHGAP5 CACNA2D1 ZBTB49 B4GALNT3 FAM219A ZNF302 CACNA1H CHD4 SEH1L SUGP1 FSAF1 TRPT1
Column: 41467_2022_28754_MOESM4_ESM.xlsx-A3SS-geneSymbol
Caption: followed by mutually exclusive exons and alternative 3′-ss usage (Fig. 4b and Supplementary Data **1**)  Supplementary Data 1

Genes (18): SLC6A8 TRO SPATA7 ILF3 SIRT6 CLK4 IFRD2 DRG2 BRIX1 CHD4 TAF15 VIM SEC14L1 WDR62 XPOT TAF1C SEPTIN3 DUS1L
Column: 41467_2022_28754_MOESM4_ESM.xlsx-IR-geneSymbol
Caption: followed by mutually exclusive exons and alternative 3′-ss usage (Fig. 4b and Supplementary Data **1**)  Supplementary Data 1

Genes (14): XAB2 PRPF6 GPKOW RBM8A CWC22 PRPF38A CACTIN PRPF8 EFTUD2 AQR SNRNP40 DHX35 CWC27 MAGOH
Column: 41467_2022_28754_MOESM7_ESM.xlsx-Fig_7b-Fig_7b

Paper: PMC8894380
